Paper: PMC9785468
Gene lists read by software from the paper's tables and supplementary files (Rummagene). Names were converted to human gene symbols, whatever the organism studied; row order is not kept.

Column: medicina-58-01734.nxml--Gene
Caption: and CTGF genes was significantly decreased in CHC patients compared to controls (Figure 1, **Table 2**)  Gene expression patterns in patients with chronic hepatitis C and controls. P-values are corrected for multiple testing with Benjamini–Hochberg methodCAV-1PLGCTGFMMP-1SMAD-6LOXITGA-2ITGB-8IL-5MMP-8IL-13
Genes (6): MMP8, LOX, PLG, IL13, IL5, CCN2
